Paper: PMC10994228
Source: Rummagene, which extracts columns of genes from supplementary tables. Genes are given as human symbols even where the study used another organism, and not in the table's order.

Column: MOL2-18-939-s001.pdf-0-Gene
Genes (39): ABCB1 ABCC1 ABCC2 ABCC3 ABCC6 ABCC9 ABCG2 ABL1 ABL2 ACTB ACTG1 ACVR1 ACVR1B ACVR2A ADAMTS12 ADGRA2 ADGRG4 ADH1C AGO2 AKT1 AKT2 AKT3 ALDOC ALK ALOX12B AMER1 AMOT ANK2 ANKRD11 APC APCDD1 APOB APOE AR ARAF ARFRP1 ARID1A ARID1B ARID2

Column: MOL2-18-939-s001.pdf-1-ARID5B
Genes (40): ASB18 ASTN1 ASTN2 ASXL1 ASXL2 ASXL3 ATIC ATM ATP7A ATR ATRIP ATRX AURKA AURKB AXIN1 AXIN2 AXL B2M BABAM1 BACH1 BAP1 BARD1 BBC3 BCL10 BCL2 BCL2L1 BCL2L11 BCL2L2 BCL6 BCOR BCORL1 BCR BIRC3 BLM BMPR1A BRAF BRCA1 BRCA2 BRD4 BRINP3

Column: MOL2-18-939-s001.pdf-2-BRIP1
Genes (39): BTG1 BTK C6orf118 CA10 CALR CARD11 CARM1 CASP7 CASP8 CBFB CBL CBR1 CBR3 CCDC6 CCND1 CCND2 CCND3 CCNE1 CD274 CD276 CD74 CD79A CD79B CDA CDC42 CDC73 CDH1 CDH10 CDH12 CDH18 CDH9 CDK12 CDK4 CDK6 CDK8 CDKN1A CDKN1B CDKN2A CDKN2B

Column: MOL2-18-939-s001.pdf-3-CDKN2C
Genes (40): CEBPA CENPA CFTR CHD2 CHD4 CHEK1 CHEK2 CHRM2 CHST3 CHUK CIC CNTNAP2 CNTNAP5 COL22A1 CRBN CREBBP CRKL CRLF2 CSDE1 CSF1R CSF3R CSMD3 CTCF CTLA4 CTNNA1 CTNNA2 CTNNB1 CUL3 CUL4A CUL4B CXCR4 CYBA CYLD CYP17A1 CYP2B6 CYP2C19 CYP2C8 CYP2C9 CYP2D6 CYP2E1

Column: MOL2-18-939-s001.pdf-4-CYP3A4
Genes (39): CYSLTR2 DAXX DCAF12L1 DCAF12L2 DCAF4L2 DCK DCLRE1C DCUN1D1 DDB1 DDR2 DICER1 DIS3 DMD DNAJB1 DNMT1 DNMT3A DNMT3B DOT1L DPYD DROSHA DUSP4 E2F3 EED EGF EGFL7 EGFR EIF1AX EIF4A2 EIF4E ELF3 EML4 EMSY ENG EP300 EPAS1 EPCAM EPHA2 EPHA3 EPHA5

Column: MOL2-18-939-s001.pdf-5-EPHA7
Genes (40): ABRAXAS1 CCNQ EPHB1 EPHX1 ERBB2 ERBB3 ERBB4 ERCC1 ERCC2 ERCC3 ERCC4 ERCC5 ERF ERG ERICH3 ERRFI1 ESR1 ESR2 ETV1 ETV4 ETV5 ETV6 EWSR1 EZH1 EZH2 EZR F3 FAM135B FANCA FANCB FANCC FANCD2 FANCE FANCF FANCG FANCI FANCL FANCM FAS TENT5C

Column: MOL2-18-939-s001.pdf-6-FAT1
Genes (40): FAT3 FBN2 FBXL7 FBXW7 FCGR3A FES FGD1 FGF10 FGF12 FGF14 FGF19 FGF23 FGF3 FGF4 FGF6 FGF7 FGFR1 FGFR2 FGFR3 FGFR4 FH FIP1L1 FLCN FLT1 FLT3 FLT4 FOXA1 FOXL2 FOXO1 FOXP1 FRK FRS2 FRYL FUBP1 FYN G6PC3 GABRA2 GABRA6 GALNT12 GAPDH

Column: MOL2-18-939-s001.pdf-7-GAST
Genes (39): GATA1 GATA2 GATA3 GATA4 GATA6 GEN1 GGH GID4 GLI1 GNA11 GNA13 GNAQ GNAS GOPC GPC3 GPR158 GPS2 GREM1 GRIK3 GRIN2A GRM3 GRM8 GSK3B GSTA1 GSTM1 GSTM3 GSTP1 GSTT1 H1-2 H2BC5 H3-3A H3-3B H3-5 H3C1 H3C2 HAPLN1 HCN1 HDAC9 HGF

Column: MOL2-18-939-s001.pdf-8-HIST1H3C
Genes (40): H3-4 H3C10 H3C11 H3C12 H3C13 H3C14 H3C15 H3C4 H3C6 H3C7 H3C8 HLA-A HLA-B HLA-C HNF1A HOXB13 HRAS HSD3B1 HSP90AA1 HTR1A ICOSLG ID3 IDH1 IDH2 IFNGR1 IFNL3 IGF1 IGF1R IGF2 IGFL3 IKBKE IKZF1 IL10 IL7R INHA INHBA INPP4A INPP4B INPPL1 INSR

Column: MOL2-18-939-s001.pdf-9-INSRR
Genes (40): IQCJ IRF2 IRF4 IRS1 IRS2 ITPA JAK1 JAK2 JAK3 JUN KAT6A KCNA4 KCND2 KCNJ3 KCNT2 KDM5A KDM5C KDM6A KDR KEAP1 KEL KIF2B KIF5B KIT KLC1 KLF4 KLHL1 KLHL6 KMT2A KMT2B KMT2C KMT2D KMT5A KNSTRN KRAS LATS1 LATS2 LEPR LIG3 LIG4

Column: MOL2-18-939-s001.pdf-10-LMO1
Genes (39): LPL LRFN5 LRIG3 LRP1B LRRC4C LRRIQ3 LRRK2 LRRTM4 LTK LYN LZTR1 MAD1L1 MAGI2 MALT1 MAP2K1 MAP2K2 MAP2K4 MAP3K1 MAP3K13 MAP3K14 MAP4K3 MAPK1 MAPK3 MAPKAP1 MAX MBD4 MCL1 MDC1 MDH2 MDM2 MDM4 MED12 MEF2B MEN1 MET MGA MITF MKRN3 PLPPR4

Column: MOL2-18-939-s001.pdf-11-MLH1
Genes (40): MLH3 MNAT1 MOCS2 MPL MRE11 MS4A3 MSH2 MSH3 MSH6 MSI1 MSI2 MST1 MST1R MTHFD1 MTHFR MTOR MUTYH MYB MYC MYCL MYCN MYD88 MYOD1 NAT2 NAV3 NBN NCAM1 NCOA3 NCOA4 NCOR1 NEGR1 NEIL1 NEIL3 NF1 NF2 NFE2L2 NFKBIA NKX2-1 NKX3-1 NLRC5

Column: MOL2-18-939-s001.pdf-12-NLRP3
Genes (40): NLRP5 NOTCH1 NOTCH2 NOTCH3 NOTCH4 NPM1 NQO1 NRAS NRG1 NSD1 NTHL1 NTRK1 NTRK2 NTRK3 NUF2 NUP93 NUTM1 PAK1 PAK3 PAK5 PAK6 PALB2 PALLD PAPPA2 PARP1 PARP2 PARP3 PARP4 PAX5 PAX8 PBRM1 PCDH10 PCDH17 PDCD1 PDCD1LG2 PDGFRA PDGFRB PDHA2 PDK1 PRKN

Column: MOL2-18-939-s001.pdf-13-PDPK1
Genes (40): PER1 PGR PHOX2B PIK3C2B PIK3C2G PIK3C3 PIK3CA PIK3CB PIK3CD PIK3CG PIK3R1 PIK3R2 PIK3R3 PIM1 PIP5K1A PKD1 PLCG2 PLK2 PMAIP1 PML PMS1 PMS2 PNRC1 POLD1 POLDIP2 POLE POLM POM121L12 PPARD PPARG PPM1D PPP2R1A PPP4R2 PPP6C PRCC PRDM1 PRDM14 PREX2 PRIM2 PRKACA

Column: MOL2-18-939-s001.pdf-14-PRKAR1A
Genes (40): COP1 PRKCI PRKD1 PRKDC PRSS1 PRSS8 PTCH1 PTEN PTP4A1 PTPN11 PTPRD PTPRS PTPRT PXDNL RAB35 RAC1 RAC2 RAD21 RAD50 RAD51 RAD51B RAD51C RAD51D RAD52 RAD54L RAF1 RANBP2 RARA RASA1 RB1 RBBP8 RBM10 RECQL RECQL4 REG3A REL RET REV1 REV3L RHBDF2

Column: MOL2-18-939-s001.pdf-15-RHEB
Genes (40): RHOA RICTOR RINT1 RIT1 RNF43 ROCK1 ROS1 RP1L1 RPA1 RPL11 RPL35A RPL5 RPP30 RPS10 RPS17 RPS19 RPS24 RPS26 RPS6KA4 RPS6KB2 RPS7 RPTOR RRAGC RRAS RRAS2 RRM1 RRM2 RTEL1 RUNX1 RUNX1T1 RXRA RYBP RYR2 SALL1 SDC4 SDHA SDHAF2 SDHB SDHC SDHD

Column: MOL2-18-939-s001.pdf-16-SESN1
Genes (40): KMT5A SESN2 SESN3 SETBP1 SETD2 SETMAR SF3B1 SH2B3 SH2D1A SHMT1 SHOC2 SHQ1 SLC14A2 SLC19A1 SLC22A2 SLC22A4 SLC34A2 SLC45A2 SLC8A1 SLCO1B1 SLCO1B3 SLIT2 SLIT3 SLITRK1 SLITRK2 SLITRK3 SLX4 SMAD2 SMAD3 SMAD4 SMAD7 SMARCA4 SMARCB1 SMARCD1 SMO SMYD3 SOCS1 SOS1 SOX10 SOX17

Column: MOL2-18-939-s001.pdf-17-SOX2
Genes (39): ELOC SOX9 SPEN SPG7 SPHKAP SPINK1 SPOP SPRED1 SPTA1 SRC SRSF2 ST6GAL2 STAG2 STAT3 STAT4 STAT5A STAT5B STK11 STK40 STT3A SUFU SUZ12 SYK TAF1 TAP1 TAP2 TBL1XR1 TBP TBX3 TCF3 TCF7L2 TDG TEK TEKT4 TERT TET1 TET2 TFE3 WHR1

Column: MOL2-18-939-s001.pdf-18-TG
Genes (40): TGFB1 TGFBR1 TGFBR2 TGFBR3 TIPARP TLR4 TMEM127 TMPRSS2 TNFAIP3 TNFRSF14 TNFRSF17 TNN TNR TOP1 TOP2A TOPBP1 TP53 TP53BP1 TP63 TPM3 TPMT TRAF2 TRAF7 TRIM58 TRRAP TSC1 TSC2 TSHR TSHZ3 TYK2 TYMP U2AF1 UGT1A1 UGT1A8 UPF1 USP1 VEGFA VHL VTCN1 WEE1

Column: MOL2-18-939-s001.pdf-19-WHSC1
Genes (30): CCN6 NSD3 WRN WT1 WWTR1 XIAP XPA XPC XPO1 XRCC1 XRCC2 XRCC3 YAP1 YES1 ZAN ZBTB2 ZFHX3 ZFHX4 ZIC1 ZIC4 ZIM2 ZNF217 ZNF423 ZNF521 ZNF536 ZNF703 ZNF804A ZNF804B ZNF831 ZRSR2

Column: MOL2-18-939-s001.pdf-20-Unnamed_0
Genes (31): APC ARID1A ASTN2 ATRX CBL CFTR CSF1R CYP2C8 DCAF4L2 FANCM FAT3 FLCN GABRA2 IGF1R KMT2D MAD1L1 MDM4 NAV3 NCOR1 NRG1 PDGFRB PRKAR1A PTEN RB1 REG3A RTEL1 SPG7 TERT TP53 ZFHX4 ZNF536

Column: MOL2-18-939-s001.pdf-21-ASXL3
Genes (33): AGO2 ASB18 ATRX CDH9 CFTR CHRM2 CSMD3 DDR2 EPHA5 ERBB4 ERICH3 GEN1 INPP4A KDM6A KDR LRP1B LRRTM4 MAX MDC1 NEGR1 NOTCH3 PARP3 PCDH17 PDHA2 PER1 PIK3CG PRCC RPL11 RYR2 SESN1 SLIT2 TET1 TP53

Column: MOL2-18-939-s001.pdf-22-TP53
Genes (37): CCND3 DAXX DCAF12L1 DICER1 EP300 FANCC FAT3 FBN2 FLT4 IKZF1 KMT2B KMT2D KMT5A LRFN5 NAV3 NCOR1 NOTCH2 NOTCH3 PAK3 PCDH10 PKD1 PLCG2 PRKAR1A RASA1 RYR2 SMARCA4 STT3A TEK TG TGFBR2 TRRAP TSC2 TSHZ3 TYK2 VEGFA WHR1 ZFHX3

Column: MOL2-18-939-s001.pdf-23-MST1
Genes (37): APOB ASXL3 ATRX AXIN2 BCORL1 BLM CD274 CHEK2 CIC CSMD3 CXCR4 DPYD ELF3 EPHA3 ESR1 FANCM GRM3 HLA-A KCND2 KEL KMT2A LRP1B MDC1 MRE11 MSH2 NLRC5 NTRK3 PIK3C2B RASA1 SMAD4 SMARCD1 SOCS1 TMPRSS2 TP53 UPF1 WHR1 ZNF703

Column: MOL2-18-939-s001.pdf-24-ELF3
Genes (39): ASXL3 BAP1 BBC3 BLM CCND3 CDKN1A DAXX DNMT1 ENG EPHA3 FANCB FANCE FLT1 GATA6 HLA-B HLA-C IRF4 JAK3 KMT2D MAP2K1 MAP2K4 MDC1 MLH1 NCOR1 NOTCH4 PAK1 PHOX2B PIM1 POLE SDHA SH2B3 SMAD7 TAP1 TAP2 TSHR VEGFA WHR1 ZNF217 ZNF423

Column: MOL2-18-939-s001.pdf-25-Unnamed_1
Genes (36): ATRX BCL2L1 BRD4 CALR CARM1 CASP8 CCND2 CD274 CIC DNAJB1 DOT1L FANCD2 FAT1 FLCN GID4 GNA11 HLA-A INPP4A KEAP1 KMT5A MAP2K1 MGA MYC NCOR1 NF1 NKX3-1 NOTCH3 NSD1 PAX5 RET SETD2 SMARCA4 SOX10 STAT4 TET1 TP53

Column: MOL2-18-939-s001.pdf-26-TBX3
Genes (36): ALK ALOX12B ARAF ATR CARM1 CDK12 CDKN2B CREBBP DROSHA FAT1 FGFR3 FLT4 GALNT12 H3C10 KAT6A KDM5A KEL KMT2C KMT2D LATS2 MAP2K2 MAPK1 MGA MPL MSH2 MSH3 MSH6 MYCL NCOR1 NLRC5 PIM1 PRKD1 PRSS1 RAF1 REL TRAF7

Column: MOL2-18-939-s001.pdf-27-P48
Genes (6): ARHGEF7 GTF2H4 SRFBP1 ST13 TP53 ZNF398

Column: MOL2-18-939-s001.pdf-27-RHBDF2
Genes (36): ATM BRCA1 BRCA2 CALR CARM1 CCN6 CCND1 CDKN2A CDKN2C DICER1 EML4 FANCA FAT3 GRIN2A GSTT1 H3C14 INPPL1 KMT2D LRP1B MLH1 MUTYH MYC NCOR1 NOTCH4 PMS1 RB1 RHBDF2 SMARCA4 SPG7 STAT3 TBX3 TIPARP TP53 TRAF7 UPF1 WHR1

Column: MOL2-18-939-s001.pdf-28-ZFHX3
Genes (39): AKT3 ANK2 ATRX BRCA1 CCND2 CDK4 CDKN2A CDKN2B CHD4 CTNNB1 CYLD ERBB3 FGF23 FGF6 GLI1 GSK3B INPPL1 IRS2 KDM5A KRAS MDM2 NBN NCOA3 NTRK1 PHOX2B PIK3C3 PIK3CG POLE PTEN PTPRD RAD52 RECQL RINT1 RIT1 STAT5A TERT TP53 WEE1 ZFHX4

Column: MOL2-18-939-s001.pdf-29-RB1
Genes (40): AGO2 ALK BRAF CCNE1 CDK12 CDK6 CHEK1 EPHA7 ERG ESR1 FAM135B FANCE FAT3 GEN1 HGF ICOSLG IGF1R IRS2 KMT2C MED12 MET MYC MYCN NOTCH3 NOTCH4 PAX8 PIK3C2B PIK3CA PIK3CG PTPRT RECQL4 RINT1 RRM2 SLC19A1 SOX2 SUZ12 TMPRSS2 TP53 TP63 WHR1

Column: MOL2-18-939-s001.pdf-30-Unnamed_1
Genes (37): AGO2 AKT3 ASXL3 BCL6 BCORL1 CYSLTR2 DPYD ETV5 ETV6 EZH1 FGF12 GPC3 KLHL6 LRP1B MAGI2 MAP2K4 MAP3K13 MCL1 MDH2 MED12 MYC NCOR1 NOTCH1 NTHL1 NTRK2 PLPPR4 PTEN PTPRT RB1 RRAS SH2D1A SLITRK1 STAG2 TBL1XR1 TFE3 TP53 TSC1

Column: MOL2-18-939-s001.pdf-31-Unnamed_1
Genes (37): ASXL3 BBC3 BCL2L2 BMPR1A CCND3 CCNE1 CDK4 CYP2D6 DICER1 EMSY EP300 EPHA2 FLCN FLT3 FRS2 GID4 IFNGR1 KIT LRP1B MDM2 MGA MPL MYB NCOR1 NOTCH3 PARP1 PCDH17 PDGFRA PDGFRB POLD1 PPP2R1A RB1 STK11 TFE3 TNFAIP3 TP53 VEGFA

Column: MOL2-18-939-s001.pdf-32-IRS1
Genes (40): AR BCL2L2 CALR EP300 FANCE FAT3 FLCN GID4 HLA-B HSD3B1 INSR KDR KIT KMT2B KNSTRN LIG4 LRP1B MAPK3 MSH2 MST1R NCOR1 NLRC5 NOTCH2 NOTCH4 PARP2 PARP3 PRKD1 PTPRT RB1 RECQL4 SH2B3 SMARCA4 SMARCD1 SPEN TAP2 TEK TENT5C TET2 TSC1 WRN
